Source: Rummagene, which extracts columns of genes from supplementary tables. Genes are given as human symbols even where the study used another organism, and not in the table's order.

Genes (39): AACS, ANKEF1, ATPAF1, BCLAF3, BLK, CD38, CEP295, CYLC1, DCAF10, DOCK7, E2F6, EPC2, GLYR1, GRIA4, HBP1, IL15, KATNAL1, LPL, LRRC55, LYPD3, MAP2, MBD2, MEI1, N4BP1, ORAI2, PGR, PITPNB, PLPPR5, RUNDC3A, SAT1, SIK1, SMU1, SUMF1, TCEANC2, TEX261, TMEM236, URGCP, VGLL4, ZNF165
Column: mge-2-184.nxml--Ensembl_Gene_ID
Caption: SINE derived miR family (Alu-miR) were located predominately (> 81%) within 5′ UTR sequences (**Table 2**)  Table 2. OrbId prediction set for select TE-derived human miRs. “miR Name” refers to miRBase2 annotation while “Ensembl Gene ID” and “Gene Name” were obtained using the Biomart mining utility37. “Diana, TS” refers to whether a predicted target is contained within publically accessible Diana (D) and TargetScan (TS) predictions17,21. “Region” refers to the location of a predicted target site within a given mRNA. MiR-28–5p corresponds to the participating member of the miR-28 family. MiR-1254–1 is a member of the Alu-miR family. MiR-603 is a member of the miR-548 familyIL15PITPNBRUNDC3AURGCPDCAF10TEX261GRIA4MBD2LPPR5.1LYPD3N4BP1E2F6EPC2ATPAF1DOCK7HBP1LPLPGRKIAA1731BLKVGLL4GLYR1MAP2ZNF165SAT1CYLC1SIK1CXorf23SMU1KATNAL1TCEANC2CD38HLA-DMBLRRC55FAM23B.1TMEM236ANKRD5SUMF1AL591684.1AL603965.1AACSMEI1AC138035.1ORAI2

Genes (39): AACS, ANKEF1, ATPAF1, BCLAF3, BLK, CD38, CEP295, CYLC1, DCAF10, DOCK7, E2F6, EPC2, GLYR1, GRIA4, HBP1, HLA-DMB, IL15, KATNAL1, LPL, LRRC55, LYPD3, MAP2, MBD2, MEI1, N4BP1, ORAI2, PGR, PITPNB, RUNDC3A, SAT1, SIK1, SMU1, SUMF1, TCEANC2, TEX261, TMEM236, URGCP, VGLL4, ZNF165
Column: mge-2-184.nxml--Gene_Name

Paper: PMC3469430
